Paper: PMC9756478
Source: Rummagene, which extracts columns of genes from supplementary tables. Genes are given as human symbols even where the study used another organism, and not in the table's order.

Column: 12931_2022_2279_MOESM1_ESM.pdf-34-CASP1
Caption: underwent right heart catheterization in Wuhan Sixth Hospital from 2020 to 2022 (Additional file **1**)  Additional file 1. Table S1. Clinical information of PAH subjects and controls in the study. Table S2. Gene set enrichment analysis details
Genes (29): APIP BAK1 BAX CARD16 CARD8 CASP5 CASP6 CFLAR CHMP2A CHMP4A CHMP4B CHMP6 CHMP7 CTSG CYCS GSDMA GSDMB GSDMD IRF1 NAIP NLRP12 NLRP7 PYCARD SERPINB1 TLR3 TLR9 TNFRSF21 TXNIP ZBP1
